Paper: PMC13612561
Source: Rummagene, which extracts columns of genes from supplementary tables. Genes are given as human symbols even where the study used another organism, and not in the table's order.

Column: v1.xml-Table_2-Items
Genes (5): UBA7 DIO2 MAB21L3 CENPX ACKR2
